Paper: PMC9942394
Gene lists read by software from the paper's tables and supplementary files (Rummagene). Names were converted to human gene symbols, whatever the organism studied; row order is not kept.

Column: 12915_2023_1535_MOESM2_ESM.docx-11-Name
Caption: scaffold N50 of 96.73 Mb (Fig. 1a; Additional file 1: Figure S1–4; Additional file **2**)  Additional file 2: Table S1. Reads and libraries used in de novo Mongolian racerunner genome sequencing. Table S2. Assembly statistics of Mongolian racerunner genome. Table S3. The CEGMA (Core Eukaryotic Genes Mapping Approach) result of Mongolian racerunner genome. Table S4. The BUSCO (Benchmarking Universal Single-Copy Orthologs) result of Mongolian racerunner genome. Table S5. The statistics on genome coverage and depth of Mongolian racerunner genome. Table S6. The statistics of repeat sequences in Mongolian racerunner genome. Table S7. Gene prediction of Mongolian racerunner (Eremias argus) genome. Table S8. The statistics on functional gene annotation of Mongolian racerunner genome. Table S9. Geographical position and sex of sampled Mongolian racerunner individuals. Table S10. Mapping statistics of re-sequenced individuals. The genome-wide resequencing data for 61 samples were mapped to the de novo Mongolian racerunner genome. Table S11. Summary of SNPs in 61 re-sequenced individuals of Mongolian racerunner. Table S12. The top 1% genes under select sweep region in the Inner-Mongolia (NMG) population. Table S13. The top 1% genes under select sweep region in the GanSu (GS) population. Table S14. The top 1% genes under select sweep region in the Qinghai (QH) population. Table S15. Biological Process (BP) GO term enrichment results of selected genes in the NMG populations. Table S16. KEGG enrichment results of selected genes in the NMG population. Table S17. Biological Process (BP) GO term enrichment results of selected genes in the GS populations. Table S18. KEGG enrichment results of selected genes in the GS populations. Table S19. Biological Process (BP) GO term enrichment results of selected genes in the QH populations. Table S20. KEGG enrichment results of selected genes in the QH populations. Table S21. The primers for PCR
Genes (74): TWF2, OGA, SOD1, TNRC6C, CACNA2D3, KDELR1, FMO1, WWC1, OPRM1, BHLHE40, YTHDF3, STAG1, ANKRD11, SYNJ2, NDUFV2, PPM1H, TMEM68, TMEM163, CECR2, RNF25, B4GALT5, PRRC2C, OLFM2, ANKRD12, CD93, STK36, CACNA1C, RNF4, ELOVL1, CFAP69, PLEKHA5, XKR4, DOCK1, ADAM2, VTI1A, HMGA2, SYNGR4, DLC1, STEAP2, RETREG2, TBC1D8, LIPM, PTEN, HYCC1, OLFM4, SPTLC2, ACMSD, IDO2, FAXDC2, PLAG1, SLC25A39, NCLN, TIE1, NHSL1, ARHGAP26, CASK, MPL, PCDH8, THBD, MAPT, LARP1, GBE1, LIPN, KCNIP2, PTPN4, KCNQ5, SFRP1, RARS1, ARID2, RPL31, SCAF4, CDC20, TOPORS, TOMM7

Column: 12915_2023_1535_MOESM2_ESM.docx-12-Name
Genes (54): ATP2B2, BPTF, SUN3, IREB2, AGAP1, ELF1, FUT8, BRINP3, TMPRSS9, PWWP2A, CCDC66, AFF3, CHCHD5, TTC1, FBXW10, LMX1B, EPHX3, THSD4, TJP2, PLXNA1, ENTREP1, PRDM16, AKAP8, PHF21A, MCTP2, SYNJ2BP, DYRK1A, LARGE2, MRPL15, TMEM68, ROBO2, PRKN, COL5A3, FOXO1, ABCA5, ITGB7, SPIDR, RARG, PNPLA7, SYT14, TASOR, RIGI, CLEC4C, CHIC2, PIK3R1, ARSA, ARMC3, ACO1, FOXP1, HOXB8, BRD4, CLEC4M, TMEM117, ARHGEF12

Column: 12915_2023_1535_MOESM2_ESM.docx-13-Name
Genes (49): KRT75, NARF, CMKLR1, SYT12, MARK3, DHRS7C, DDX20, SPINK5, CCDC15, FSHR, ESCO1, ASB2, MFRP, FAM181A, SPINK1, DENND5B, ABCA5, PRSS55, FAM13A, ADPRH, CCDC6, LARP1B, ETFBKMT, PRKG1, OGFOD2, PITPNM2, NCOA1, TMEM168, NELL1, GREB1L, DMRT2, CLC, USP2, MICU2, P2RX4, SUSD1, SLC16A9, CAMKK2, PRODH2, ARHGAP6, ROBO1, CABP5, PHF14, CTPS1, BCL11A, MSRA, ASCC1, GRIK2, UBE2D2
